Paper: PMC9833412
Gene lists read by software from the paper's tables and supplementary files (Rummagene). Names were converted to human gene symbols, whatever the organism studied; row order is not kept.

Column: IDRD_30_2162159.nxml--F
Caption: shown in Table 1. The detailed composition of the resulting formulations is shown in **Table 2**  Experimental runs, independent variables, and measured responses of 33 Box-Behnken design of EEPCs formulations. Data are displayed as mean ± SD, (n = 3)F1F2F3F4F5F6F7F8F9F10F11F12F13F14F15
Genes (10): ATP5PF, F10, F11, F12, F2, F3, F5, F7, F8, F9
